Source: Rummagene, which extracts columns of genes from supplementary tables. Genes are given as human symbols even where the study used another organism, and not in the table's order.

Genes (34): AFF4 BARD1 BLM BRCA1 BRD2 BRD4 BRIP1 CCNT1 CDC73 CRNKL1 CWF19L2 ELL EME1 ERCC1 ESS2 FANCI IRF2BP2 LRIF1 MCM10 MFAP1 MIS18BP1 MORC2 NBN NELFA PDS5A PHF8 PIAS1 PIAS4 PLK1 PML POLDIP3 PPHLN1 PRPF3 PRPF6
Column: pr2c00706_si_001.pdf-0-Unnamed_1
Caption: pr2c00706_si_001.pdf

Genes (30): ACAD11 ACTL6A ADNP AP2A1 AP2A2 AP2B1 AP2M1 ARHGEF2 CDC73 DDX47 ERCC1 GSK3B IQGAP3 MRE11 MSH2 MSH3 MSH6 MUS81 NCAPD3 NCAPG2 NCAPH2 PAXIP1 PGAM5 PLK1 RTEL1 SLX4IP SMARCA4 SUPT16H SUPT6H TERF2
Column: pr2c00706_si_001.pdf-4-Unnamed_0
Caption: pr2c00706_si_001.pdf

Genes (13): EME1 ERCC1 ERCC4 MSH2 MSH6 MUS81 PLK1 RTEL1 SLX1A SLX4IP TERF2 TERF2IP TOPBP1
Column: pr2c00706.nxml--Known_SLX4-binding_proteins
Caption: two low- or high-throughput experiments, and as reported in BioGRID on February 28, 2023 (**Table 1**)  List of Known SLX4-Binding ProteinsaInteractors that meet both criteria in ≥1 publicationEME1ERCC1MSH2MSH6MUS81PLK1SLX1ASLX4IP[SUMO2]RTEL1TERF2TERF2IPTOPBP1XPF

Paper: PMC10243116
